Paper: PMC8286077
Gene lists read by software from the paper's tables and supplementary files (Rummagene). Names were converted to human gene symbols, whatever the organism studied; row order is not kept.

Column: ndt-17-2243.nxml--Gene
Caption: analyzed according to the 2−ΔΔCt method. All the sequences of primers are shown in **Table 1**  Primer Sequences Used for the qRT-PCR AnalysisEAAT1EAAT2NMDAR1NMDAR2ANMDAR2BGAPDH
Genes (6): GAPDH, GRIN1, GRIN2A, GRIN2B, SLC1A2, SLC1A3
